Paper: PMC10741097
Source: Rummagene, which extracts columns of genes from supplementary tables. Genes are given as human symbols even where the study used another organism, and not in the table's order.

Column: iovs-64-15-27_s002.xlsx-Supplementary_Table_2-Unnamed_3
Caption: RB1 mutations were identified in all patients except case 7 (**Supplementary Table S1**)  Supplement 2
Genes (100): ABCA10 ACSM2A AFAP1 AHCTF1 AKAP13 AKAP14 ANGPT4 ANKFN1 ANKRD11 APOB ARID5A ASIC1 ASPM ATP11C ATP1A2 AURKAIP1 BBOX1 BCOR BMAL1 CASTOR1 CEBPZ CHRDL2 CNOT9 COL1A1 CTSA CYRIA DESI2 DIDO1 DOCK10 EP300 EPHA6 ETNPPL EXPH5 FAM131A FAM13B FAM234A FBXW7 FGD5 FLNB G3BP2 GATM GJA1 GOLGA1 HERC4 HMCN1 INTS5 IPO4 IRF2BPL JPT2 KATNIP KCNU1 KDM4D KDM5A KIF16B KLHDC3 LRRC31 LTBR LZTS1 MAP3K7 MARCHF4 MAX MITF MYCN MYO1C NCOA6 NCOR2 NLK NNMT NR2F2 NUP210 OAZ2 OSBPL10 OTOL1 PLXNA1 PPFIA3 PPP1CC PTCD2 RB1 RERE ROBO1 SAFB SH3RF1 SLC4A2 SNX21 SUN3 TBC1D10A TDRD15 TLL1 TP53BP1 TRANK1 TRRAP TSPAN1 UBE2V2 USP47 VILL VWF WDR76 ZCCHC4 ZNF219 ZRANB1
